Paper: PMC5987358
Source: Rummagene, which extracts columns of genes from supplementary tables. Genes are given as human symbols even where the study used another organism, and not in the table's order.

Column: fninf-12-00031.nxml--Node_1
Caption: The PPI scores were also exported into Table **3**  Ranking scores of protein interactions in STRINGMMP2APOBBCL2GAPDHPPARAPTGS2TXNRAF1CCNB1GSRVEGFAMYBPIK3CA
Genes (12): BACE1 TXN CCND1 NOS1 RAF1 PCNA APOB PPARA BCL2 ERBB2 MYB VEGFA

Column: fninf-12-00031.nxml--Node_2
Caption: The PPI scores were also exported into Table **3**  Ranking scores of protein interactions in STRINGMMP2APOBBCL2GAPDHPPARAPTGS2TXNRAF1CCNB1GSRVEGFAMYBPIK3CA
Genes (13): GAPDH APOB PIK3CA GSR RAF1 VEGFA CCNB1 BCL2 PTGS2 MYB PPARA MMP2 TXN
